Paper: PMC8985862 (part 1 of 2)
Gene lists read by software from the paper's tables and supplementary files (Rummagene). Names were converted to human gene symbols, whatever the organism studied; row order is not kept.

Column: Table2.XLSX-Sheet1-ABAT
Caption: Click here for additional data file
Genes (471): CASP1, MDM2, BACE1, XDH, PLCG1, TLR9, IDO1, APH1A, UGT2B7, RORA, NR3C1, SLC16A1, NR3C2, RASGRP3, SLC10A2, PPM1B, EDNRB, BCL2L1, PIN1, PPP2CA, PPP1CC, CTSS, AKR1C1, PTPRF, KCNA3, TACR1, AKR1C3, ACLY, CASP7, HSD17B3, CASP6, CYP19A1, CYSLTR1, OPRK1, MMP8, APH1B, PRKAA2, DYRK1A, SLC5A7, TUBB1, GABRA3, DRD3, F2, TOP2A, KDM5C, CASP2, HAO1, PTGFR, FUCA1, FYN, HEXA, PTPRC, PSENEN, PTGIR, PFKFB3, FDFT1, SRD5A1, IMPDH2, KDM2A, OPRL1, ADRB2, CCND1, P2RX7, PDE10A, SF3B3, CHUK, STAT3, PRKCH, MMEL1, IKBKB, ESR2, CYP11B1, RXRG, KIF11, EPAS1, CXCR1, CES1, ACE, CA12, SLC6A3, MTNR1B, TOP1, TBXA2R, FABP4, LGALS8, ALDH2, OGT, GRIN1, CSF1R, MDM4, TYMS, MAPK14, POLA1, ITGA2B, GABRA5, ALOX5AP, PPP1CA, ESR1, MAPK1, FKBP5, MMP2, AURKA, THRA, PPARA, CHEK1, PDE2A, PDE4A, LTA4H, S1PR1, LRRK2, ALOX5, CACNA2D1, P2RY2, BRAF, ADA, HSD17B1, MMP10, HSD11B2, HTR2B, FLT4, MAPK8, CTSD, PDE4D, PHF8, MME, PLA2G1B, PYGL, F10, SLC22A6, CTSA, MAOA, ENPP2, RORB, RORC, AVPR1A, CES2, MMP12, SAE1, ADRA2C, CTRC, FGF1, RPA1, CHRNA7, P2RX3, CCNT1, ADORA2B, ICAM1, CCKBR, CDK6, GABRB2, PPP2R5A, PLA2G4A, CDK2, ADORA1, PLEC, NR1H4, HTR1B, GRM1, ELOVL6, P2RY4, EGFR, GABRA2, CYP17A1, LTB4R, HSD11B1, MCL1, NOS2, MAPK9, CPB1, ITK, GSK3B, ALOX12, RXRA, MAPK11, AMPD3, CTSG, FABP2, NR1I2, PTAFR, JAK2, TTL, HIF1A, HRH1, BCAT2, CCR1, MAPK10, CDC45, SLC6A1, ADRA2A, NR1H3, C5AR1, GRIK1, MAP3K8, HSP90AA1, TRPA1, HMGCR, CDK5, CD81, FKBP4, APOB, ITGB7, CRHR1, SLC13A5, GABRA1, ADORA3, HRH2, GSR, CYP26A1, PTPN1, SCD, AKR1A1, DRD1, P2RY6, MMP13, GLUL, ALK, GHSR, CSNK1D, GRM5, EPHX2, SHBG, SLC22A12, SERPINA6, PTGES, KCNA5, MAP4K4, DRD2, ACHE, ITGAV, PTPN6, SLC6A2, TSPO, MMP7, NR1I3, VEGFA, KDR, PSEN2, AKR1B1, ADRA2B, JAK3, GDA, GSTK1, PTPN11, CDK5R1, PLA2G2A, PSEN1, FABP1, ABCC1, F11, ATP12A, HPSE, PDE4B, CYP2D6, NPY5R, ADRB3, PTGER2, AMPD2, ADK, GGH, HSP90AB1, CDC25C, CYP11B2, QPCT, PIK3CA, DGAT1, SLC6A4, OXTR, MMP14, CYP2C19, NCSTN, TEK, GYS1, HMOX1, AKR1C2, POLB, EPHX1, PYGB, PRKCA, RBP4, CHRM1, BRS3, CCNA2, BCL2, CDC25B, GRIK2, RARB, ABL1, AGTR2, CNR2, FGF2, MMP1, PGGT1B, MET, KCNH2, FFAR1, FFAR2, ALOX15, CA1, CHRM3, MTTP, XIAP, OPRD1, PPARD, HTR6, PCSK7, JAK1, CDK4, REN, F2R, ITGB5, ADRA1A, RAF1, ADORA2A, BCHE, ITGB3, LIPE, ADRA1D, IL2, NPC1L1, CA2, ECE1, CYP1A2, DHCR7, RET, AGTR1, IL1B, HTR1A, PTGDR, BMP1, TACR2, SCN9A, TBXAS1, LHCGR, PIM1, ITGB2, PRKAG1, FNTA, HSD17B2, PDE5A, PYGM, TRPV1, GRIN2A, CTSB, VDR, RXRB, PTGS1, PPARG, IGF1R, PTGDR2, PDE3A, LGALS3, TERT, EDNRA, ITGB1, TAAR1, HTR2C, ELANE, METAP2, CDA, NR1H2, LIMK1, GABBR1, SRD5A2, TNF, CSNK2A1, CASP8, MMP9, PTGER3, VCP, THRB, IL6, HEXB, CPT2, HTR2A, GABRG2, AR, FLT1, SLC10A1, AVPR2, CASP3, PDE4C, RARA, FFAR4, SQLE, PRKAB1, GCGR, GABRB3, HRH4, RARG, METAP1, GRM2, CAPN2, ACP1, TK2, ITGAL, MAPK3, G6PD, TRPM8, KIT, PTGER4, PREP, GPR17, CXCR3, MTNR1A, SREBF2, PTGS2, CPT1B, GPBAR1, DHODH, TAS2R31, GLRA1, CDC25A, NLRP3, NR0B2, HCAR2, ITGA4, LNPEP, OGA, FAAH, CASR, FNTB, AKR1B10, CYP51A1, IDH1, CNR1, MIF, FKBP1A, SGK1, ABCB1, S1PR2, MGLL, SMO, PGR, CCNE1, DUSP3, TNFRSF10A, PLG, S1PR3, CDK1, NAAA, FOLH1, CCNA1, TYMP, PTPN2, TRPV4, TTR, SIGMAR1, CHRM2, CYP26B1, UBA2, LGALS4, STS, MMP3, CMA1, CPT1A, IMPDH1, CCR5, BIRC3, PRSS1, PDE3B, CALCRL, DPP4, CA9, FABP5, OPRM1, PTGER1, EPHA2, TK1, PDPK1, CXCL8, FABP3

Column: Table3.XLSX-Genecards-BRCA2
Caption: Click here for additional data file
Genes (1202): PRKAA1, DUSP1, ACTN4, GPX1, PMS2, EIF2B5, TOX3, PRKAR1A, LIMK1, TGFB1, PTCH2, TUBB3, PAX3, SOX9, CALB2, EPHB2, TLR9, CD274, ALCAM, SMARCA2, PTTG1, JUND, SIRT3, MAP3K6, RHOB, MUC6, FGF4, CXCL8, CD247, IL6R, TWIST1, BSG, GLI3, CCNH, MMP7, WT1, PHB1, DAB2, MITF, PREPL, CHEK1, MGMT, GSTM1, RRM1, FBN1, GALT, CCNB1, URI1, SNAI1, ITGAV, PIK3CD, ERG, MCC, HDAC6, HLA-DQB1, ATR, IL18, DMD, U2AF1, ERCC4, NRP1, ENO1, IGFBP2, NACC1, TYMP, TMEM71, IGFBP3, CFLAR, RNF6, WRN, RIPK1, ELAC2, MMP12, CD34, CYP3A4, MELK, RAD51, PTPN12, HIF1A, PTK6, MPO, CYP2A6, CD28, FANCI, FBLN1, PLCG1, PPP2R1B, EZR, CGB5, PER1, FGFR3, PUM1, ERCC1, AGR3, MSH3, TNF, JUP, FGF7, PEBP1, GATA2, SMARCA4, IGF2R, LGALS3, FST, KLRK1, ADAMTS1, CCL5, NOS3, ELAVL1, CADM1, F3, ITGB1, RARA, RHOC, CYP17A1, AMH, KRT7, POLD1, NCOA1, ITGA6, UHRF1, KISS1, FANCM, ECT2, RECQL, CXCR1, DMRT3, VHL, BNIP3, AFP, TFE3, POMC, ANXA2, MDM2, MUC1, KRT14, BMPR2, CCKBR, ADAM12, SDC1, AKT2, SERPINA3, STAT5A, TSHR, NUP107, RAD52, CTNNA2, HSPD1, CASP2, KRT5, KIT, AGER, CYP1A1, PDGFA, DAB2IP, SPAAR, PML, CHEK2, TTR, GSTP1, PIK3CG, SEMA4A, LIN28B, E2F1, ALB, INSR, MT-ND1, HSD3B2, PPM1D, CIB1, B2M, MLH3, AR, GREM1, CYCS, RARB, FAS, ITGB4, GAPDH, BNC1, MMP9, ENO2, HLA-A, SRA1, MMP1, MAPK3, ERCC5, SDHA, PGF, TNC, NFE2L2, KLF4, FN1, PTHLH, GREB1, FANCG, ARAF, HPN, IGF2BP3, SPINK1, SMO, KRT17, BIRC6, CTNND1, FOSL1, HMGA2, BRDT, LEPR, PAX8, BRMS1, KMT2A, UGT1A1, NOD2, DPH1, CEACAM5, TMPRSS3, FOXO1, ICOSLG, BAD, RASSF1, MCM8, PTCH1, PDGFRA, BARD1, IGF1, CCNE2, DMBT1, SMAD4, TP73, KLK3, CCNE1, SERBP1, TSG101, PTGS1, GRB7, C14orf39, PRKCE, SMAD7, CUL1, IL24, KLK10, DPYD, TRIM24, IDH2, RXRA, ID3, AHR, JAK1, EPOR, WIF1, CTAG2, IFNB1, JUN, MAGEA3, FOXL2, PLAGL1, MUC5AC, ZEB1, BIRC2, SERPINB5, DHFR, FOLR1, WNT5A, GAB1, HRAS, CEBPB, POLR3H, KRT19, STMN1, AKAP3, BTK, PRL, CSF2, ING3, NF1, NCOR2, MUTYH, CDK4, RSF1, ABRAXAS1, DCC, ABCC1, SIRT1, PKHD1, BIRC3, CD80, TRIP13, KEAP1, ESR1, SPIDR, NBN, BAP1, GNRHR, FAN1, NOTCH1, TGFBR1, NAPSA, MAPK10, SYK, ANXA1, PRKN, IL4R, TP63, MAP2K4, FANCF, SLPI, EPAS1, PRSS21, MMP3, ANXA3, IL15, KLK7, HDAC2, BLM, RECK, BMI1, FGFR2, RAC1, PTH, RELA, NTRK2, PDGFRL, ERBB2, DDB2, HGF, NCOR1, MMP14, CLPP, FOLH1, SHH, CALR, IRS2, NDRG1, NR5A1, VIM, SEC23B, PTPA, PGBD3, GHR, MCM2, ATF1, CD82, EIF2B2, GATA3, CDKN2B, COL1A1, CCBE1, SLC67A1, SNCG, LCN2, RAD51C, KITLG, GHRH, AKT3, VTN, UNG, DPP4, LZTS1, RAD54B, DES, NAMPT, MIF, GAST, MEN1, RAB25, FASLG, TTK, SDHD, CYP19A1, PCNA, CDC25A, GDF15, ARID1B, TG, FASN, LPAR1, SRY, TCIM, KLF5, MIMS2, FANCC, ZNF268, CD8A, BMPR1A, MUC2, CDKN1B, KRT20, TOP1, GDF9, POT1, MYD88, SETD2, OCIAD1, GJA1, CD36, RALA, F2R, NAT1, DNMT3A, PAEP, ANXA5, AXIN1, SOX4, BMP6, PAK4, ID1, PLAU, POSTN, SDCCAG8, DIABLO, FGF3, SLC31A1, EPHX1, IFI27, IL1B, FLI1, GPR68, TFAP2A, NANOG, IFNA1, FOS, UPK3A, CASP10, ACTC1, PTGS2, CYP2D6, LMNA, PCSK7, PTPN1, SPP1, FAP, TNFAIP3, POLR1C, RAF1, MT-CO2, WNT1, SALL4, TACC3, INSL6, MKI67, PRKACA, AKT1, LRRC56, CDH3, PROM1, LEP, MLANA, CASP3, RPS20, FABP4, EPCAM, APC2, BUB1, KLF6, LIG4, C11orf65, INS-IGF2, EGR1, RBP1, SNAI2, SRC, GCLC, CXCR4, OVCA2, PDGFB, YBX1, PDCD1, MSH4, APC, MAGED2, HDAC1, P2RX7, CDKN2C, LARS2, CCND3, FMR1, SULT1A1, SMAD2, YWHAE, GNRH1, TLR2, CEACAM7, ERCC6, ALOX5, IL4, MVP, MSR1, DKC1, ODC1, AMER1, ARL11, RRM2, WNT2B, TNFRSF1A, HLA-B, AURKB, MAPK1, NGF, HBEGF, BRAF, IL1RN, BECN1, PHOX2B, ERBB3, MMP11, NR0B1, E2F2, NPM1, ATM, TNFRSF10B, APOE, SOHLH1, LHCGR, GRB2, SOCS3, IGF1R, VEGFA, ITGA5, GREB1L, RARS1, BCR, BMP7, MMP13, CYP21A2, CCL2, EDN1, HPGD, LPAR3, FSHB, REST, BCL2L11, CDC42, WNT7A, SOX2, TUG1, NTRK3, FGFR4, BUB1B, PRKCA, YAP1, RUNX1, KDM4C, SLC35H1, CREBBP, TLR4, NFKBIA, NFKB2, MTOR, BDNF, DNMT3B, COL2A1, ETV4, S100A2, RBFOX1, TGFA, OCIAD2, EGF, CBL, WNT10A, ICAM1, SLC45A3, SASH1, VAV3, TOP2A, HPSE, PIP, FANCD2, CEP57, BID, CDKN2A, IL13, MAGEA1, MAPK14, VDR, PAWR, CSF1, RB1CC1, MAPK7, ABCB1, GADD45A, ADIPOQ, ABCD1, KLLN, MT-CO1, NOBOX, MDM4, SSX2, RAD51B, CCNG1, EBAG9, TMEM14A, PTK2, MAGEA4, CLDN3, THBD, RB1, TSC2, PTPN11, ETS1, PAX5, BCL2L1, ASNS, GNB1, SUFU, STS, APAF1, MAD1L1, CDH1, MSLN, WFDC2, HSPA5, AKR1C3, SDHC, EYA2, EPHA2, NRG1, YY1, PIK3R2, NR3C1, CD40, CCNA1, PIK3R1, AOPEP, ABCC3, CASP9, CDC25C, CYP11A1, ROS1, EIF4EBP1, LRP6, TPM3, PLAT, CDX2, RAD50, ATP7B, SPDEF, CDK6, SHC1, TEK, AREL1, SRD5A1, IL6, PPP2R1A, CALCA, RPS6KA2, HLA-DRB1, HMGB1, CSF1R, HOXB13, CDK7, SELE, NBR1, SERPINE1, XPO1, SLC2A1, NCAM1, MFAP5, PDPN, CXCL1, ATP7A, CTNNB1, TYRO3, GRP, HELLS, DLC1, KLK5, F5, CBFB, ACTB, HDAC4, PDPK1, CFTR, CD9, PRKCD, SST, FGF2, EXT2, CASP7, PIK3R3, NKX2-1, CTAG1B, AREG, CYP27B1, CDH13, ABCG2, GPC3, BCL6, SETBP1, IFITM1, IL11, FOXO3, MSMB, CD4, SEPTIN9, MRPS22, RECQL4, CLDN7, CT45A1, GSTM3, CCR7, USF3, USP8, EP300, FGFR1, TP53, ACVR1B, CDH2, KDM1A, FOXC1, HNF1A, GPER1, MAX, EZH2, HFE, LYVE1, BCL10, MYC, FSHR, CCND1, JAK2, PSMC3IP, CXADR, CLU, LPAR2, LOX, SGO2, SQSTM1, PDCD4, FSCN1, IL7, MME, TPD52, NSD1, CYP1A2, PIK3CA, IGFBP5, FH, MRE11, DDX3X, CCN2, BMP4, HK2, MUC16, FOXM1, KDM5B, SOD2, PSCA, AGR2, ERCC3, BMP2, PTK2B, HFM1, RPS6KB1, NOTCH2, ALK, IL10, TFPI2, EDNRA, BMP15, MAP2K2, ABL1, CCR6, HERPUD1, TERT, MYLK, ROCK1, PARP1, MST1R, CLEC3B, SSTR2, CLDN4, TUBB, MACROD1, HMOX1, FLT3, CLDN14, MAP3K1, EHBP1, NTHL1, FIGLA, PECAM1, PRKD1, GNRH2, FANCA, ZNF217, SPIN1, DLEC1, CD24, CHUK, BCAR3, EIF2B4, EPHA3, PTEN, CTTN, WNT3, RUNX2, NQO2, BLACAT1, CA9, STAT5B, HSPB1, CEACAM6, SELENBP1, RNASET2, SERPINB2, ARID1A, ING1, XRCC1, BOK, COL18A1, THEMIS2, MSH5, ERAL1, STAT6, EMSY, FHIT, SAT1, IFNA2, ALPP, KRAS, RAD54L, HLA-DQA1, CDKN3, NF2, SLC34A2, BIRC5, PRDM2, GLI2, NFKB1, PTH1R, CDC73, SFRP1, HSP90AA1, GNAS, ROBO1, SP1, DDR2, TYR, WWOX, IFNG, IRS1, HSPA8, AIP, LASP1, CCN1, GATA1, XBP1, PEX6, XPA, CTSB, DKK1, ERCC2, PLA2G2A, NOTCH3, THPO, SF3B1, PTPRK, LIF, ST14, CYP24A1, TFRC, CYP3A5, CYP2E1, PIK3CB, PKM, LCP1, MAPK9, SMARCE1, ITGA3, BRMS1L, POLG, BCAR1, MLH1, HIC1, HARS2, SLC29A1, PTGER4, DNMT1, ALDH1A1, PLK2, TCF7L1, NCOA4, TIMP3, VEGFD, PDGFRB, SCGB2A1, EIF4E, HSD17B1, SYCE1, STAR, CGA, PXN, SATB2, CDKN1A, HSPB2, XIAP, CASR, RRAS, IL3, KLK6, HABP2, FEN1, F2, LPP, CLPTM1L, DAPK1, PMS1, AURKA, NCOA2, LIFR, MACC1, HSD17B4, HMMR, SLX4, TWNK, CYP1B1, CDK2, NTRK1, STK11, RALGDS, FBXW7, ERBB4, CHGA, MTA1, LEF1, TNFRSF10A, XRCC5, CTSD, EREG, MLLT10, KRT18, MYB, IRF1, IGFBP4, CREB1, WRAP53, COL11A1, RUNX3, HSPA4, HERC2, PGR, NME1, ILK, KLK8, MCM9, LGALS1, TMPRSS2, CCND2, PMM2, ADH1B, FGF1, AARS2, SOX3, ANGPT2, SLC19A1, ZEB2, XRCC3, FLT4, MCL1, SOS1, CD40LG, MAPK8, TMEFF2, CXCR2, EWSR1, ACACA, DICER1, LAMC2, VEGFC, NGFR, FOXP3, H2AX, ALDOA, DROSHA, CAV1, GALNT12, SRGAP1, TGFB3, ATAD2, SDHB, HP, JAK3, RHBDF2, HMGA1, PTPN3, CTNNA1, COMT, GSN, CHKA, INHBA, OGG1, NOTCH4, PALLD, GRPR, RASGRP1, HNF1B, THBS1, POLE, CCNA2, LDHA, PLG, AIRE, ERN1, PSG2, CASP8, CEP290, IL2RA, MLX, SSX1, RNF43, PXDN, CRP, E2F3, PPARG, S100A8, TXN, HLA-G, RHOA, MAD2L1, GDNF, TKT, PTPRJ, STAT1, GATA4, POR, KDR, AMHR2, SLC9A9, MTHFR, TFF1, GALK1, NAT2, SRD5A2, HDAC9, HSD3B1, S100A4, S100B, IL17A, SHBG, SMAD3, MT-CYB, GHRL, RET, ENG, TACC1, POLH, MTDH, MECOM, NCOA3, SMARCB1, NES, ANGPT1, SPARC, MSH6, POU5F1, BAK1, FLNA, IL2, PAX7, BRCA1, HNF4A, FGF8, SMAD6, DIAPH2, CEBPA, EGFR, TSC1, PLK1, WNT10B, PRMT7, JAG1, FADD, TNFRSF1B, AXL, BAX, NRAS, TNFRSF10D, MUC4, GH1, ACP3, XRCC2, RABL3, PLAUR, STAT3, NR1H2, FLT1, SULF1, OPCML, GRN, TGM2, XPC, AMBP, CHRNA3, FOXE1, PALB2, DMRT1, MMP2, ITGB3, SERPINA1, IGFBP1, MC1R, FILIP1L, BAG1, FANCE, TGFBR2, BRIP1, GNAQ, CSF3, GLI1, HAVCR2, ZFHX3, ALDH2, TIMELESS, ATRX, BCL2, PRLR, TNFRSF10C, TK1, ETV6, POF1B, RAD51D, IDH1, NOS2, TUSC3, FOXA1, DCK, PTPRC, AXIN2, WNT4, KLK4, APEX1, PDGFD, TIMP2, EPO, TGFB2, TIMP1, FLCN, EPHB4, MYCN, TYMS, CTLA4, RRAS2, INHA, MTUS1, SPHK1, PBOV1, CD44, KRT8, SPA17, TPX2, ABCC2, H2AC18, CDK1, TNFSF11, PTN, HMGCR, MSH2, CDKN1C, ETV1, ESR2, GSTT1, HOXA11, SYP, PRSS8, EXO1, POLB, RBBP8, ITGA2, TCF7L2, TRIM28, SKP2, IL1A, XRCC6, DDR1, NQO1, CEACAM3, PRSS1, TNFRSF8, FGA, STAG3, TCF4, IKBKB, MET, CHRNA5, PTPRT, RNASEL, ESRRA, PTP4A1, TET2, AMACR, TNFSF10, PAK1, EEF1A2, IGF2, HSF2BP, INS, GSK3B, MAP2K1, CXCL12, ARID4B, ADAR, S100A6

Column: Table3.XLSX-OTP-BRCA1
Caption: Click here for additional data file
Genes (912): PSAP, TOP3A, OPRD1, MUC16, HSPG2, TFEB, PHC3, CCNB1IP1, SIX1, KMT2C, NPBWR1, PPP2R5D, FANCF, PMS2, SMC1A, MDM2, CSF3R, BCOR, PPP3CC, RNF43, CCND3, SMO, WT1, CABIN1, SCN3A, NCAN, PCM1, REL, BABAM1, CREB1, MAP3K1, CNOT3, RB1, IL6ST, ETV5, RIGI, SND1, DDX3X, TERT, EIF3E, ERBB2, PRIM1, TUBB1, PDCD1LG2, CYP24A1, ZNF331, HOXC11, IRS4, PLCG1, MLF1, TUBA3C, FGF1, MAX, CXCR3, BTRC, FGF3, FBXL5, RECQL, AGO4, EBF1, NPM1, HOXA13, PARP2, BDKRB2, FOXA1, ING2, PSMD1, SSX1, HERC2, FGFR4, MFN2, PSMA4, POMC, GATA3, POU2AF1, SMAD2, ID1, SRC, MC3R, C3, TET2, GNAQ, HDAC1, SUPT16H, RSPO3, DSG2, BTG1, NMUR2, QKI, PRKCB, CYLD, TNRC6B, ACSL3, TRIM24, NMBR, KAT2A, CREB3L2, CUBN, XRN2, MACC1, CDK12, CXCL9, JAK2, TYMS, ABI1, CHEK2, PIP5K1C, TFE3, KDM5A, KNL1, NLRP3, SCN5A, CDK6, LPP, EPOR, MSI2, OPRM1, POLD3, SCN10A, HMGA2, PIK3R1, DROSHA, KITLG, HTR2C, JAK3, LRP1, GTSE1, PSMB1, CXCL13, RARA, XPA, SSRP1, IRS1, RPL22, HSP90AA1, MYCN, EZH2, AKAP9, PRKAG3, ATM, DNMT3A, JAK1, EPAS1, SMARCB1, FGF23, ZBTB16, USP2, TUBB6, TLX1, SFRP4, EWSR1, CCNE1, STK11, TUBB2B, FKBP9, ARHGAP26, RBBP4, NUP214, TRAF7, ETV6, PSME1, PPP2CA, TP53BP2, SPEN, NUTM1, VCAN, GALR1, FOXP1, BMPR1A, PDYN, MAP3K13, ATRIP, LDLR, HTR6, ZFHX3, BCL11A, RBX1, FLT1, CACNA1D, APOBEC3B, BNC2, GHRL, YWHAG, CDKN2D, CREB3L1, XCL2, RGS7, TSHR, POLD4, PFDN5, SMARCD1, POT1, PBRM1, FGF6, MUTYH, MITF, SLC34A2, MED12, APOB, ERCC2, HMGB1, MLNR, TRIM27, POLE2, PRLHR, TRH, CBLC, VAV1, SOX2, CAMTA1, ABRAXAS1, DIABLO, FH, LZTR1, TNFRSF14, PTPRB, LRP2, PPP2R5B, BAZ1B, FLT4, HTR1A, SFPQ, CSNK2A1, BRCA2, BTK, KNG1, CBFB, PLEKHM1, VIM, TCF7L2, TRRAP, MAPK8, LRP1B, TNRC6A, FHIT, CYSLTR1, DAXX, GNA11, HRAS, FGF4, GATAD2A, AGTR2, GATA2, FBXW11, MTOR, ARID1B, PAX5, TSC2, IKZF1, RRM1, INHBA, WRN, MDC1, EXO1, CD79A, ROS1, SCN9A, AFF3, FANCE, RET, CGA, ABL2, FANCA, CCT6B, RBM10, TP53BP1, PBX1, U2AF1, ETNK1, PRKAR2B, WIF1, RPS27A, CDK1, RGS9, PIK3R2, PRMT5, PRDM1, MN1, KRAS, TUBB2A, ESR1, FUBP1, MRTFA, NRAS, SSTR1, BRS3, GNB2, PHOX2B, SRSF2, H3-3A, SUZ12, NFATC2, CHD4, CSPG4, CDX2, RING1, SOS1, DDX6, CALR, ETS1, TET1, EHMT2, PTPN13, FAT1, FUS, FOS, ERBB3, PHLPP2, MSH2, TENT5C, TUBA3E, MAP2K4, RICTOR, CCT3, HDAC7, CCNA2, JAZF1, STAT3, EP300, TSC1, GPC5, HIRA, PATZ1, ARID1A, IFIH1, HEY1, PPP5C, PLG, FBXO11, FBXW2, STAT5B, E2F2, PTEN, RMI2, FGF16, NF1, LMO2, XIAP, RAD51C, PSME4, CYP2R1, EDNRA, IDH1, EGFR, COL15A1, ASXL1, SOCS1, SUFU, SETD9, MYOD1, RSPO2, RRAS2, NRG2, TUBA1B, PROKR1, TP63, SDHA, BRCC3, MAML2, AKT3, VHL, DNM2, AXIN2, BMI1, ERBB4, CDH1, CCL27, NSD3, PTPN11, SPOP, TUBB4A, HTR5A, BRD3, BCAN, CBX8, TRIB3, HNF1A, PLB1, HOXC13, CXCL8, LATS2, PKP1, TUBA1C, CBL, TUBB, NPY4R, SF3B1, TAL2, PDGFRB, XPO1, PPP2R5C, LPL, TOP2B, BAP1, ABL1, ACKR3, STAG1, PPARG, CYP19A1, RAD50, ARHGEF5, CCR9, RBBP8, SCN2A, FGF20, ERCC3, EPHA7, ATF1, CCT5, LATS1, RHOA, NOTCH1, TP53, DSP, RELA, IKBKB, SMIM38, MLLT10, TNFAIP3, GRB2, INSR, ELK4, FOXO3, TMEM127, MAPKAPK5, MTCP1, KDR, EXT2, MAMLD1, UBR5, ARNT, SLC22A23, NOTCH3, SCN1A, SCN11A, MLH1, NRG1, SPHK1, SDHAF2, KMT2A, CNTRL, NPFFR2, RUNX1, AKT1, PPP2R1A, NFE2L2, FSHR, TAL1, KIF5B, POU5F1, HTR2A, FEN1, NCOA2, C5AR2, SYK, MUC4, S1PR1, MUC1, MNAT1, ATP2B3, RALY, ACVR2A, CRBN, BCL2L11, USP18, RECQL4, FGF17, CBX4, TCF3, LMNB1, GNAT1, PRIM2, GATA1, AVPR2, F2RL2, POLD2, EYA1, AFF4, PREX2, PRKCQ, STIL, KEAP1, NLRC4, SALL4, ERG, DDX5, TOP1, PDCD1, FGFR3, PSMC3, GMNC, FCRL4, BCL11B, NCOR1, CASP8, POLA2, YWHAE, ALK, TAC3, BCORL1, FGF5, CHUK, PRDM16, SDHC, CTCF, FLT3, ELF4, FANCD2, ERCC4, SH2B3, PTK6, USP8, ETV1, ARHGEF12, APAF1, NF2, PSMB5, DSG3, MAP2K1, ZNF385A, RAF1, PSMB4, FGF8, RHOH, POLD1, CDC20, DDIT3, RAD51B, POLE3, BECN1, ZEB1, SMAD4, WAS, ZRSR2, JUN, HCRTR1, NAB2, ATR, ACKR1, H3-3B, IFNB1, SCN7A, EXT1, GPR37, TUBB3, CDKN1B, PTPRC, ECE1, PIM1, CCR3, DDR2, BUB1B, PSMC5, TIPARP, DICER1, OLIG2, DSG1, SET, SDHD, SH3GL1, CDC73, EPHA3, LRP12, TBL1XR1, FGF10, CDKN2A, HIF1A, FES, FOXO1, KAT2B, PIK3CA, USP7, SETD2, MC4R, MAF, AKT2, PRKAR1A, KIFC3, ATRX, UBC, FANCC, SKAP1, IDH2, FOXO4, EYA3, AMER1, CREBBP, KCNJ5, DDB1, FPR3, TBX3, TP73, TACR1, PHC2, SNW1, AKR1C1, BCL3, PSMD3, NSD2, MAP2K2, PTPRK, FGF2, TACR2, NMS, MC2R, PARP1, CASP9, MRE11, TRIM33, BCL9, CDK4, PRKACA, HNRNPA2B1, YWHAB, TUBA4A, NBN, POLE, STXBP4, MAP3K7, PDGFRA, KEL, RAP1GDS1, MSH6, PLAG1, PHF6, GRPR, SCN4A, PAX8, GLI1, KDM5C, CD80, HTR4, BCL9L, FBXW10, BRD4, MALT1, PPM1D, HTR1E, STAT6, RAD51D, TACR3, NR3C1, MOV10, MC5R, GHSR, CD19, GPER1, ERCC5, MET, AKR1C4, PNLIP, EPS15, CCT4, RXFP4, LMNA, VEGFA, C5AR1, PIK3CB, FGFR1, KIF13A, FLI1, LCK, LEF1, PSMD13, PIK3AP1, KAT6A, CDKN1A, FPR1, DCC, HDAC3, KIT, ANGPT2, FURIN, CSMD3, SGK1, CCL28, MAPKAP1, CCND1, TPM3, DEK, DNA2, AXIN1, RAC1, BCL6, PHLPP1, NOTCH2, CIC, CLTCL1, SMAD3, CCR8, TPX2, CDKN2C, MYEOV, USP11, TTC28, AFDN, ELF3, MAPK1, F2, B2M, IFNL3, MYB, NEK10, BCL10, MECOM, PPP6C, H3C2, GSK3A, NUMA1, CHMP4C, GNG13, SMARCA4, CDH11, RBBP7, RXFP3, CCDC6, PAK2, POLA1, CLSPN, TOP1MT, SRSF3, UIMC1, CXCR4, CDC25B, PAX3, CBFA2T3, MYC, STAG2, TNRC6C, TGFBR2, FANCG, SDC1, ARFGEF2, MYH9, PSMD10, RMI1, OPCML, PIP4K2A, TRAF6, NTRK3, LAMA3, ATP1A1, GNAS, NDE1, RANBP2, TFDP1, HLF, BRIP1, CBLB, PENK, NR4A3, CSPG5, RAD21, PYY, MPL, ARID2, PSD4, CLTC, HUS1, HGF, BDKRB1, GSK3B, CCR6, HTR1F, FGF9, PER1, TLR4, NDRG1, TUBA1A, BCL2, RUNX1T1, SETBP1, BLM, ITK, NT5C2, PHC1, C5, BRAF, SCN8A, XRCC2, CD86, CASP7, LPAR1, CCND2, KMT2D, APC, LRIG3, MCHR2, KLF4, ADRB2, NOP56, CCNA1, IRF4, CD274, FANCM, CARS1, SKIC2, ABO, FBXO6, NTRK1, EP400, BARD1, RPL10, FGF18, CCNH, FLCN, SMARCE1, RPS6KB2, NMU, CRTC1, MAPK14, USP6, OPRK1, GC, TTR, HOXA9, PRF1, DDX10, HCRTR2, PTK2, CASP6, MLST8, PIP5K1A, CTNND1, FGF22, KLF6, FGF7, PDPK1, IL7R, PSMB6, GRM3, PTPRT, FOXL2, FOLR1, HIP1, ACTR1A, DDB2, TOPBP1, ANGPT1, GPR37L1, CUL4A, COL1A1, NFKB1, COL2A1, WWTR1, CUX1, TOP2A, TNFRSF10A, KAT6B, FAS, HNF1B, NOTCH4, AGO1, MDM4, CASP1, FBXW7, CSF1R, CCKBR, LMO1, ELL, CTNNB1, POLQ, CARD11, KISS1R, LRP10, PPBP, KDM6A, MAP2K6, DCTN1, SDC2, MEN1, PSIP1, TUBB4B, ECE2, PPP2R5A, F2R, TUBB8, CPAP, RPA1, ACVR1, ETV4, TRAF2, GRIN2A, FGFR2, XPC, FNTA, ZNF521, SDHB, LHCGR, TPR, PALB2, ALDH5A1, PIP4K2B, CIITA, PARP3, PTCH1, C11orf65, FAT4, PRKAA2, FCGR2B, AR, CEBPA, NUP98, NCOR2, KL, GPC3, SYNPO2, PML, MAML3, BIRC3, AVPR1B, PROKR2

Column: Table3.XLSX-DisGeNET-Gene
Caption: Click here for additional data file
Genes (1055): DACT1, PPP1R2C, PRSS1, KIF14, RSAD2, F2RL2, CDK2, FOXA2, TRAF2, SLC2A1, RUNX3, CTSB, PRPF31, KLK11, ACE, CRMP1, SOX2, TGFB1I1, ECM1, TGFBR2, BAG4, ASPM, KHDRBS1, SERPINA7, PTPN11, LMX1A, LGALS1, MUC13, SFRP1, MAP2K1, LIN28A, EGR1, PECAM1, BST1, EDNRA, CD46, CPE, ITGB2, TUBB3, PPM1D, DOK1, ABCG2, TNFRSF6B, MAP3K7, CHP2, NFIX, HTATIP2, MAD2L2, EN2, NRAS, NEURL1, PRAME, RAD51C, TRIM27, NFKBIB, PAX3, PRIMA1, CYLD, RHOC, FSCN1, ERBB2, ADAM12, XRCC2, CASP8, INTS2, WAS, SCO2, KLK15, ALCAM, ATG2B, CTAG1A, FZD4, BMP2, E2F1, CIT, GNGT1, MTDH, DNER, ADGRG1, HGFAC, ARHGEF10L, SHMT1, CCT4, ALB, ADH4, ABO, VDR, IL6R, RAD50, KIF2A, ARHGAP27, IGFBP1, CDKN2A, TCF4, CDK14, ICMT, CTCFL, BCL2, SYT1, USP5, ETV5, PEA15, CTAG2, SNAI1, SPDYA, KIF1B, SPOP, FKBP4, RUNX1, GNAS, SYTL2, AGT, ANXA10, BCL9, S100A10, DSC2, NELL2, MAP1LC3B, HMGB1, NFE2L2, TNFRSF1B, SEMG1, ELAVL2, RET, FBP1, AURKA, FUT1, LY75, NBN, LILRB1, TNF, SRGAP1, PLK4, PIK3CA, SSTR4, IL18BP, HPSE, MSH6, MBD2, RIF1, PRNP, MMP3, HK2, AGER, RYK, SERPINE1, ALOX15, SORBS1, SOD2, HRAS, PRR13, TNFSF12, CD55, MARK2, TBX21, GPR42, SRPK2, MXI1, CCND1, SOHLH2, IL1A, BMAL1, CDX2, SPAM1, XAF1, DEK, GALT, TRIM44, MAD1L1, TGM2, CHD5, LGALS3, PALB2, RARB, PARP1, CDK1, TET2, FMR1, CYP17A1, TAS2R38, TNMD, FSHR, SOX11, PDCD6, FBLN5, TP73, TNFAIP8, PLXDC1, TNFRSF13B, THY1, PRDX5, CLIC4, RBMS3, FANCF, PRSS55, SERPINB2, RPSA, VEGFA, CARD14, SERPINF2, PLB1, LOC100288966, IL2, KIF15, SMUG1, VIM, LHCGR, SLC67A1, SLC13A2, HOXA10, DDX4, SPINK1, ARF4, ESR1, TEK, F3, ANGPTL4, EIF6, SMAD7, MLH1, GALNT3, NOB1, NKX2-8, LDLRAP1, COL15A1, MMS19, NRP1, PDLIM5, KISS1R, TBC1D9, STS, SPP1, SPARC, MT-CYB, DENR, EGFL6, STON2, HSPA2, RABEP2, EGF, HOXA7, PNO1, FAP, CTHRC1, SPA17, ICAM1, TSG101, LEP, SP1, HYOU1, ADRA1A, MTG1, PTGS2, ANXA4, ERCC1, PTBP1, CHAF1A, CDH1, OPCML, CTSD, THBD, DNAJC15, KLRK1, ADAM17, MAPK3, AKT2, CCN3, PIWIL4, PPARGC1A, ITGAM, LDLR, HSPA14, YWHAZ, AFDN, PGF, NFYA, CCNE2, IGFBP7, ENG, NFATC1, PTN, EZR, NFKB1, HSPG2, EPCAM, ARHGAP24, PDCD1LG2, HS3ST2, FPR2, GRB10, FERMT2, TBL1XR1, SURF6, USP7, KLRC4-KLRK1, MAPT, SLC31A1, VEGFD, ALDH1A1, HTRA1, IGFBP2, THBS1, PRSS3, IL17D, ACRBP, HAVCR2, CDH3, FGFR2, SNCA, CCDC54, PMS2, DIRAS3, ADIPOR1, NRP2, HIF1A, LGMN, MKNK1, PES1, AGR2, CD33, NSF, ALOX12, CTAG1B, NT5E, CDK6, MYD88, DLEC1, ELANE, CCNB1, CDH5, STAT1, C4BPB, MMP9, PTEN, SYNE1, GAB1, PDCD4, SFN, FAS, CRP, FPR1, UGT2A1, MLLT10, SULT1E1, SMYD3, PHF13, DUSP6, PROM1, MYDGF, ASS1, CTSC, LSR, MED12, TMPRSS3, WWC1, SLC46A1, SMO, HOXC6, BCL6, ABCB1, WASF1, CASP2, TXN, ZIC2, SETD1A, HBEGF, BNC2, NR1I2, NECTIN2, C4BPA, SENP3, CLEC14A, EGFR, ROR2, XRCC3, INVS, RASSF7, COL11A2, CAPN13, PDCD1, PAX8, CALR, MSLN, NEDD9, CTNNB1, KDR, PLAUR, AHCYL1, IL1B, CLIC1, ACKR3, BABAM2, MCTS1, FOSL1, GDF15, MMP1, BTLA, EIF5A, ST7L, STN1, RASSF1, DPH1, CRY1, FUT8, GINS2, GC, AGTR1, DPY30, SOX7, HLA-C, GAPDH, ST14, TRIM28, MAP2K7, MCAM, ANO1, TRIM59, LIMA1, SEPTIN6, RGS4, KRAS, ATM, HGS, ING4, GRN, ABHD11, KSR1, HACD1, CCNE1, PYCARD, GYPC, FOXO1, F2R, EFNA1, PIK3R3, ERCC4, RACK1, S100A6, GLI1, WNK1, XPO1, CLDN4, ST3GAL1, KIF20A, PIN1, POSTN, STOML2, ABCB6, FLT1, DNM1L, SLCO6A1, PPP1R11, CHKA, MARCHF7, NEU1, VTCN1, HYAL1, ADAM23, ABHD8, ADPRH, IL33, MGMT, CXCR4, MTERF1, LIMK1, CHUK, FOLR1, CCL22, CCN1, SPRY2, UBE2I, ANGPT2, PDGFD, CXCL8, GORASP1, JTB, PLCG1, SFRP4, IL37, CT45A1, MTOR, STAT3, ADH1A, NFIC, ADM, MICA, IL6, ALKAL2, IDS, CD68, HOXD8, AKAP3, RCAN1, USP10, CARTPT, TOMM34, SLC13A5, PLAU, PLXNA1, SELPLG, IGF1R, USHBP1, KIF7, FGF7, CD34, NGF, HSPA1B, ALDH1A2, GOLPH3, LOX, MARCHF1, FASLG, RELA, TYMP, LARP1, MXD1, AIMP2, CLOCK, MLXIP, HOXA4, PIK3CD, SPARCL1, CCNI, MCPH1, CHI3L1, ABCC4, SEPTIN9, TGFBI, ITM2A, SAFB, MECOM, CA9, CREB5, STK11, KRT7, MUC1, BAX, ACVR1C, GSTP1, AMHR2, REL, NANOG, AKT1, CYP19A1, POTED, INSR, STAT4, IL2RA, TNFRSF10B, FOXO3, DIABLO, RAD51D, HNF1B, GPX6, RRBP1, TEX11, NCOA3, MET, CFLAR, CHMP4C, CXCL17, SIK2, CTSK, POU5F1B, RAD51, SPATA2, CCR1, ANG, DPYD, F9, MACC1, HDGF, POU5F1, RUVBL1, MUS81, NR2F6, BMI1, HOXD10, CHEK2, RNF19A, WWOX, BEST1, UBR5, DDR1, FGF3, SLC25A45, SPRY1, TRIM2, CD47, ARRB1, DSC3, CCL5, SLC22A1, SERPINB6, CKB, HELQ, CCK, PNPO, GCLC, SLC39A4, MRC1, WWTR1, JPT1, CYP1A1, BAGE, SUZ12, TWIST1, CYP1B1, PTOV1, HSPB1, SAMHD1, IGF1, HSPB3, KIT, SST, RAD51B, ROS1, CKS2, VEGFC, SERPINB5, UGT2A2, CCL21, CDKN1C, RUNX2, NDE1, UGCG, KRT17, S100A7, RNASET2, NRF1, PTK2, XPC, CDKN2B, LGR5, PRKN, IKBKB, TPT1, IL36A, YAP1, CMA1, GPER1, HOXB3, ITCH, CD24, CDKN1A, AKR1C3, FGF2, STIP1, GABPA, CD40, CSF1R, TBC1D16, BARX2, HLA-G, STAG3, DIAPH3, PRSS2, ANKRD30A, ZEB2, MAL, SLC1A5, ADRA1D, CARM1, BACH1, IL10, F10, NR1H2, CLDN3, GRHL2, GMFG, CD226, FOXP1, LPAR3, YY1, TIPARP, ATG3, ERBB3, MSH2, L1CAM, DAPK2, SOX3, MMP14, AR, NQO1, LMLN, SEPTIN2, SERBP1, ZWINT, HP, FLOT1, ZG16B, DKK2, FOXP3, MAK16, LGALS7, AHSA1, SLC7A11, STIM1, HPGDS, CRK, GRP, SYNPO2, SOX4, CSNK2A2, ANGPT1, SFRP5, MUC16, MYH9, TRIP13, CD82, CDK7, MAML2, BRD7, CD59, TET1, GTF2F1, NLK, GALNT1, MAPK1, BRIP1, MYLIP, CD44, UTRN, SIRT1, CYBB, BAG3, IL22, RPL10, KDM2A, CEBPD, CLU, KLK5, USP17L2, CSNK1D, IL18, SOD1, KLK6, CENPA, UTS2R, PLXDC2, HGF, MDM2, PVR, FGF13, SLC22A16, TUBA4B, TGM7, KDM4B, GSTM1, BTG3, KLK4, NES, BCAT1, MARCKS, CAMK2D, DHCR24, KRT13, CSF1, WNT4, CLPTM1L, PRDX1, KPNA2, XRCC1, IL1RN, MARCHF8, RNH1, DKK4, SLC16A1, CSF3, KISS1, ID1, BRCA1, BCL2L1, F11R, SKAP1, ABCB10, CXCR6, CYP2D6, EZH2, CRISP2, MT-CO2, PARD3, PTCH1, ESR2, SPZ1, SERPINC1, WT1, BSG, HOXA9, RAB25, BCL10, ROR1, KIFC1, ADRM1, PPA1, WFDC2, APC, NAT2, PGR, BRD4, ADRA2B, CXCL1, TCF12, IL31, IL27, TUG1, KDM6B, KCNIP3, BDNF, TERT, B2M, LNPEP, SNRPN, ELK1, BRD2, ERBB4, TGFBR1, RGS5, GSTK1, LIN28B, PIK3CG, ESRP1, TOP2A, PAX1, B4GALNT1, CTBP2, CXCL12, TMEFF1, CHGB, BABAM1, ZFP36L1, VCAN, CDK4, VAT1, ABI1, OGG1, RPS6KA2, BAG5, ATP1B2, ABCA2, CASP4, HSF1, KMT5A, MTA1, CHST3, ACTBL2, MYC, CSTB, PTPRZ1, CLDN10, DICER1, MMP7, MSX1, TGFA, FOSB, SRY, HSP90AA1, GSTM4, EGFL7, RACGAP1, GHRH, PLEKHA7, PLK2, NRG3, MRE11, PTGS1, PRMT5, ATAD5, URI1, SMAD2, AMH, ANXA2, MCM2, BRMS1L, TCEAL7, CCNG2, TP53, MT-CO1, ACLY, SDC1, TIMM8A, HFE, ACTB, E2F4, FANCA, ESRRA, NME1, NQO2, MCAT, DCLK1, CASP3, DUSP1, SLC12A9, CAP1, CTSL, CARD11, GRAP2, TMED2, AKT3, PLEKHM1, TYMS, TNC, SLC35A2, LPAR2, EPHB2, XIAP, SERPIND1, SMN2, RRM2, GALNT14, EBAG9, GCNT3, PON1, KPNB1, PPP1R12C, MPO, RAB22A, CD274, LAG3, IFNG, SLC52A2, IGFBP3, UNC93B1, SLC39A11, PIWIL1, FOLR2, CIB2, CDKN1B, SYF2, EPHA2, SMAD4, JAK2, ITGB3, ALKBH5, GNA12, PRDX2, SLC9A1, FBXW7, FBXW12, CXCL11, NFKBIA, BPIFC, FOXM1, LPA, GPC5, MAD2L1, KL, KDM5B, CIB1, SIK3, GALNT6, SMN1, KEAP1, CCL18, STUB1, TGFB1, ERCC2, NEFH, OGFR, CX3CL1, TWNK, KLK13, SETD7, HMGA2, FUBP1, MAPK14, CDKN3, TNFSF12-TNFSF13, NF1, ERCC3, GSTT1, CLDN7, RAD52, CCND2, SET, FEN1, ABCA12, BRCA2, MUC20, BRS3, VCAM1, PSMB4, KLF6, MELK, RBM3, BRAF, SOCS3, EPHX1, AKAP6, WNT5A, SERPINB3, EIF3A, COMT, TRIB2, RECQL, DKK3, LGALS7B, HSD17B12, CTCF, RSPO1, TRPC6, NLRP2, GNG12, CDKN2D, MMP2, CD40LG, COL18A1, SRSF3, CCDC6, CDCP1, RPL17, HSPB2, ZEB1, PLA2G1B, IL21, TACSTD2, CALCRL, VGLL3, BTRC, MAPK8, PIK3CB, SHBG, GTF2F2, PSIP1, KLK7, COL4A2, CAMK2N1, SEMA4D, GPX1, IDO1, SRRM2, PTPN6, IGF2, SPRY4, HSPA1A, PLK1, CCL2, CSF2, LHX6, FGFR3, CAT, NOTCH3, PDIA3, FOXA1, POLDIP2, NTRK1, ADIPOQ, GPC6, HSPD1, DMD, CCN2, EDN1, BTN3A2, TLR4, RPL17-C18orf32
